Paper: PMC8997991
Source: Rummagene, which extracts columns of genes from supplementary tables. Genes are given as human symbols even where the study used another organism, and not in the table's order.

Column: cells-11-01093.nxml--USP
Caption: disease activity. USP18 is involved in MS etiology and the IFN-β1b therapeutic response [70]. **Table 2**  Selected USPs targeted for neuro-autoimmune diseasesUSP30USP18USP16A20USP15USP11OTUB1
Genes (7): USP16, USP30, USP11, USP18, TNFAIP3, USP15, OTUB1
